Paper: PMC8951356
Source: Rummagene, which extracts columns of genes from supplementary tables. Genes are given as human symbols even where the study used another organism, and not in the table's order.

Column: polymers-14-01269.nxml--PIs
Caption: The alicyclic moieties in the polymer structure are responsible for the increased optical transparency. **Table 4**  Optical Transparency of Semi-aromatic Polyimide Films [54]PI-1PI-2PI-3PI-4PI-5PI-6ref-PIb
Genes (5): SERPINA4, SERPINB1, PI3, SERPINB5, SERPINB6
